Paper: PMC11304613
Gene lists read by software from the paper's tables and supplementary files (Rummagene). Names were converted to human gene symbols, whatever the organism studied; row order is not kept.

Column: 12920_2024_1975_MOESM2_ESM.csv--geneID
Genes (7): CHPT1, FGFR2, GLS2, CPQ, CYP7B1, ADK, TNFRSF10B
